Paper: PMC5597608 (part 1 of 6)
Source: Rummagene, which extracts columns of genes from supplementary tables. Genes are given as human symbols even where the study used another organism, and not in the table's order.

Column: 41598_2017_10675_MOESM4_ESM.xlsx-Table_S1-Table_S1_List_of_identified_human_genes_that_are_likely_to_play_a_role_in_susceptibility_to_T_gondii_infection
Caption: genes, motor disease (162 genes), and brain malignancy (1,188 genes) (Fig. 10, Supplement B: **S10A,B**)  Supplement B Part 2
Genes (56): ABCA4 AFAP1 ALOX12 C11orf21 CCDC144A COL2A1 CRIP2 DNAAF11 EMP1 ERAP1 F2RL1 FHIT FLNB FOXQ1 GATM GPR137B GSTM4 HEBP2 HLA-B HLA-C HLA-DOA HLA-DOB HLA-DQA1 HLA-DQA2 HLA-DRA HLA-F HOXB2 IRAK4 LILRA3 LMNA NFKB1 NLRP1 NOD2 NR1D1 P2RX5 P2RX7 PPFIBP2 PPIL3 PRH1 PSPH PTCH1 RFX2 RPL36AL SIGLEC14 SMAGP SPATA20 SPTBN1 TGFB1 TIRAP TLR9 TMEM14C TREX1 TRPM2 TTC39C UTS2 VIM

Column: 41598_2017_10675_MOESM4_ESM.xlsx-Table_S2-Table_S2_Predicted_Upstream_Regulators_of_Congenital_Toxoplasmosi_Genetics_and_Biomarkers
Caption: genes, motor disease (162 genes), and brain malignancy (1,188 genes) (Fig. 10, Supplement B: **S10A,B**)  Supplement B Part 2
Genes (106): ABCB4 AMELX AP1M1 APOH AQP11 ARSA ASPN ATP6AP2 BCL6 BDKRB1 C5 CA9 CASP2 CCN2 CD14 CD2AP CD5 CEBPB CELA1 CIITA CLCN3 CLDN7 COL1A2 COL4A1 CSF2 DES EBI3 EEF1D EGR1 ELF3 ERAP1 ERRFI1 FASLG FRZB GJC1 GNAT1 GNG2 HDGF HMGB2 HPGDS HSPB2 IFI30 IFNA2 IFNB1 IFNG IKBKB IL10 IL1B IL22RA2 IL27 IL6 IRAK1BP1 IRF1 ITGB8 ITK JAK1 JUN LRRC32 LTBP1 MAPK1 MMP13 MTPN MYC MYD88 NFATC2 NFKB1 NFKBIA NLRC5 NLRP12 OSM PACS2 PBK PSG1 PSMB9 RAB23 RAC1 RARB RELA RFXANK RHOA SERPINB7 SERPINF1 SMAD7 SNAI1 SPARC SPON2 SRF STAT3 SYVN1 TAC1 TAP1 TAPBP TBXA2R TGFA TGFB3 TLR2 TLR4 TLR7 TNF TNFRSF1A TNFRSF1B TNFSF10 TRAF6 WNT5A WNT5B ZNF219

Column: 41598_2017_10675_MOESM4_ESM.xlsx-Table_S2-Unnamed_5
Caption: genes, motor disease (162 genes), and brain malignancy (1,188 genes) (Fig. 10, Supplement B: **S10A,B**)  Supplement B Part 2
Genes (118): ABCB4 AMELX AP1M1 APOE APOH ARSA ASPN ATP6AP2 BCL6 C5 CA9 CASP2 CCN2 CD14 CD2AP CD40LG CD5 CDX2 CEBPB CEBPD CELA1 CIITA CLCN3 COL1A2 COL4A1 DAB2IP EBI3 EEF1D EGR1 ELF3 ERAP1 ERRFI1 ESR1 FASLG FRZB GJC1 GNAT1 GNAZ GNG2 GPR39 HDGF HMGB2 HPGDS HRAS HSPB2 IFI30 IFNA2 IFNB1 IFNG IGF1 IKBKB IL10 IL1B IL27 IL6 INS IRAK1BP1 IRF1 ITGB8 ITK JAK1 JUN LRP8 LRRC32 LTBP1 MAPK1 MDC1 MTPN MYC MYD88 NBN NFKB1 NFKBIA NKX2-1 NLRC5 NLRP12 OSM PACS2 PBK PLAA PRL PSG1 PSMB9 RAB23 RAC1 RARA RARB RELA RFXANK RHOA SERPINB7 SERPINF1 SNAI1 SPARC SPON2 SRF TAC1 TAP1 TAPBP TBXA2R TGFA TGFB3 TGFBR2 THY1 TLR2 TLR4 TLR7 TNF TNFRSF1A TNFRSF1B TNFSF10 TP53 TRAF6 TWIST1 USF2 WNT5A WNT5B ZNF219

Column: 41598_2017_10675_MOESM4_ESM.xlsx-Table_S2-Unnamed_10
Caption: genes, motor disease (162 genes), and brain malignancy (1,188 genes) (Fig. 10, Supplement B: **S10A,B**)  Supplement B Part 2
Genes (77): ABCB4 ADCY7 AP1M1 ASPN B4GALT1 BCL6 CD14 CD5 CHRNA3 CIITA CLCN3 EBI3 EGR1 ELF3 FASLG FURIN GFPT1 GSC HBB HGF HSPG2 IFNA2 IFNB1 IFNG IGFBP1 IKBKB IL17RB IL1B IL27 IL6 IRF1 JAK1 JUN KAT5 KIF3A LMX1B LTBP1 LTBP4 LY96 MYC MYD88 NCF1 NFKB1 NFKBIA NLRC5 NLRP12 OSM PAX9 PLCD1 PLP2 PRL PSMB8 PSMB9 PTH RARB RELA RFXANK RFXAP RNF216 SCUBE3 SERPINF1 SMPD1 SNAI1 SOX6 SP1 SULF1 TAPBP THY1 TLR2 TLR4 TLR9 TNF TOLLIP TRAF6 TWIST1 USF2 XRCC5

Column: 41598_2017_10675_MOESM4_ESM.xlsx-Table_S2-Unnamed_15
Caption: genes, motor disease (162 genes), and brain malignancy (1,188 genes) (Fig. 10, Supplement B: **S10A,B**)  Supplement B Part 2
Genes (129): ABCA4 AMELX AP1M1 APOE APOH AQP11 ARSA ASPN ATP6AP2 BCL6 BDKRB1 C5 CA9 CASP2 CCN2 CD14 CD2AP CD40LG CD5 CDX2 CEBPB CEBPD CELA1 CIITA CLCN3 CLDN7 COL1A2 COL4A1 CSF2 DAB2IP DES EBI3 EEF1D EGR1 ELF3 ERAP1 ERRFI1 ESR1 FASLG FRZB GJC1 GNAT1 GNAZ GNG2 GPR39 HDGF HMGB2 HPGDS HRAS HSPB2 IFI30 IFNA2 IFNB1 IFNG IGF1 IKBKB IL10 IL1B IL22RA2 IL27 IL6 INS IRAK1BP1 IRF1 ITGB8 ITK JAK1 JUN LRP8 LRRC32 LTBP1 MAPK1 MDC1 MMP13 MTPN MYC MYD88 NBN NFATC2 NFKB1 NFKBIA NKX2-1 NLRC5 NLRP12 OSM PACS2 PBK PLAA PRL PSG1 PSMB9 RAB23 RAC1 RARA RARB RELA RFXANK RHOA SERPINB7 SERPINF1 SMAD7 SNAI1 SPARC SPON2 SRF STAT3 SYVN1 TAC1 TAP1 TAPBP TBXA2R TGFA TGFB3 TGFBR2 THY1 TLR2 TLR4 TLR7 TNF TNFRSF1A TNFRSF1B TNFSF10 TP53 TRAF6 TWIST1 USF2 WNT5A WNT5B ZNF219

Column: 41598_2017_10675_MOESM4_ESM.xlsx-Table_S3-Unnamed_4
Caption: genes, motor disease (162 genes), and brain malignancy (1,188 genes) (Fig. 10, Supplement B: **S10A,B**)  Supplement B Part 2
Genes (113): ACTR3C AKR1B10 ANP32A ARLN ATP5MG C20orf203 CCDC196 CCDC62 CCL26 CCL4 CCNE2 CD177 CEP15 CFAP418 CIAO2A COX6C COX7A2 CRIPT CSH1 CYTIP DBF4 DCUN1D5 DPY19L2 EIF4B ENSA EPCAM ERI2 ERRFI1 FABP4 FAM47E FBXO9 FBXW10B GLYATL2 GTF3C6 H2AZ2 HEBP1 HEY2 HINT3 HMGN5 IGSF9B JPT1 KITLG KLF11 LRRC8B LYZL2 LZIC MARCHF11 MIMS1 MRPL47 NDUFA1 NDUFAF1 NDUFAF4 NDUFB4 NDUFB6 NDUFS5 NEDD8 NEK10 NFIL3 NLRP10 NPIPB15 NPIPB3 NUDCD2 OR13H1 OR2L8 OR4N4 OR5H14 PABIR1 PAICS PDE8A PIGW PMAIP1 PSG1 PSMB6 PXMP2 RBM8A RDH10 RNF185 RPL22 RPL22L1 RPS12 RPS13 RPS25 RPS28 S100A10 SEC11C SEPTIN14 SKA2 SLC25A15 SRRD SUMO3 TAS2R20 TAX1BP3 TCEAL6 TCEAL8 TIMM8A TIMM9 TMEM229B TSLP TSPYL1 UBE2Q2 UBXN2B UGT2B7 ULBP1 UQCRH VRK2 WNK1 XIAP ZBED8 ZNF257 ZNF267 ZNF283 ZNF32 ZNF705A

Column: 41598_2017_10675_MOESM4_ESM.xlsx-Table_S3-Unnamed_10
Caption: genes, motor disease (162 genes), and brain malignancy (1,188 genes) (Fig. 10, Supplement B: **S10A,B**)  Supplement B Part 2
Genes (201): ACSS1 ACTA1 ACTC1 ACVR1C ADAP2 ADGRL3 ADORA2A ADRA1D AGT AIF1L ANKRD36 APCDD1L APOBEC3B ARNT2 ATG9B B3GNT4 BIRC5 BMP4 BORCS8 BRME1 C2orf72 CACNB4 CAMK1D CAMK1G CCL26 CCL28 CCNE2 CDC20 CDKN3 CFAP44 CHAC1 CISH CLDN11 CLMN COL14A1 COL22A1 COL4A4 CPA4 CRISPLD2 CX3CL1 CYP1B1 DERL3 DIO2 DKK2 DLGAP5 E2F7 ECSCR EID1 ENTREP2 EPHA5 ERG EVA1B F2RL2 FABP4 FBLN7 FOXM1 FRRS1L G0S2 GALNT18 GBP4 GGT5 GLI1 GLYCTK GPC6 GPX1 HMCN1 HRH1 HS3ST1 IFI27 IFITM2 IGFBP5 IGFN1 IL6 IL7R INHBE IQSEC3 ISM2 ITGA2 ITPR3 JAM2 KCNA1 KCNJ2 KCNK15 KCNQ5 KCNT2 KCTD12 KCTD16 KIF20A KIF2C KISS1 KLF11 KLF4 KRT15 KRT16 KRTAP4-9 LRAT LRRC8B LY6K LYPD5 MARCKSL1 MEDAG MEX3B MMP1 MMRN2 MPP4 MRPL53 MS4A4A MSR1 MT3 MX1 N4BP2L1 NALF1 NDRG4 NHEJ1 NIBAN1 NQO1 NR1D1 NRGN NRP2 NTN1 NTRK3 OIP5 OLFML2A OLFML3 OPCML OSBPL6 P2RX5 PADI2 PAQR4 PCDHB9 PCK2 PCOLCE PCSK9 PDE4C PDF PEX39 PGM5 PIMREG PIPOX PLK1 POSTN PPP2R2B PROCR PRRG4 PSAT1 PSCA PTTG1 RAB27B RAB4B RAC2 RAMP1 RBAK RBM14-RBM4 RERG RFLNA RIPOR3 RORA RPL41 SAPCD2 SCN11A SCUBE3 SDF2L1 SERPINB7 SERPINE2 SERPING1 SIK1 SLC1A4 SLC38A1 SLC38A11 SMAD9 SNCG SORBS1 ST8SIA1 STK38L STMN3 SULF1 SULT1A4 SYNE2 TBX19 TENM4 TFR2 THBD THEMIS TK1 TLE2 TLL2 TMEM140 TMEM88 TNC TNFRSF6B TPD52 TROAP TSPAN2 TUBA3C TUBA3D TUBB4A VCAM1 VCAN VLDLR YPEL1 ZNF367

Column: 41598_2017_10675_MOESM4_ESM.xlsx-Table_S3-Unnamed_18
Caption: genes, motor disease (162 genes), and brain malignancy (1,188 genes) (Fig. 10, Supplement B: **S10A,B**)  Supplement B Part 2
Genes (873): A2M AADAT ABAT ABCA8 ABCG2 ABHD3 ABLIM1 ACAN ACOX2 ACTA1 ACTC1 ADAM22 ADAMTS14 ADAMTS4 ADAMTS9 ADAP2 ADCY1 ADCY3 ADGRA3 ADM2 ADRA2C AGPAT5 AJAP1 AKAP1 AKR1C1 ALDH1A3 ALDH2 ANGPTL4 ANKLE1 ANKRD13B ANKRD18B ANP32B AOX1 AP3B2 APCDD1L APLN APOE AREG ARFGEF3 ARG2 ARHGAP20 ARHGAP6 ARHGEF16 ARHGEF26 ARHGEF3 ARL4A ARSI AS3MT ASF1B ASNS ASRGL1 ATAD2 ATF3 ATG9B ATP1B1 ATP2A3 ATP6V1G2 B3GNT5 B4GALNT1 BAIAP2L2 BARD1 BATF3 BCL2 BCL2L11 BEGAIN BEND3 BHLHE40 BHMT BIRC3 BLTP3A BMAL2 BMP4 BMP6 BMPR1B BRCA1 BRCA2 BRI3BP BRME1 BRSK2 BSN BST2 BTG1 BTG3 C11orf87 C11orf96 C17orf58 C1QL1 C1QTNF2 C1orf21 C2CD4C C2orf72 C5 CA13 CABLES1 CACHD1 CALCRL CAMK4 CAPS CARD9 CARHSP1 CASKIN1 CBLB CBX2 CCDC102B CCDC138 CCDC14 CCDC171 CCDC74B CCL20 CCL28 CCND2 CCNE1 CCNE2 CD274 CD83 CDC25A CDC6 CDC7 CDCA7 CDH2 CDH24 CDHR1 CDK14 CDK15 CDK2 CDKN2B CDT1 CDX1 CEACAM19 CEBPG CENPK CENPU CENPV CEP15 CERS1 CFAP20DC CGAS CH25H CHAC1 CHAC2 CHAF1B CHDH CHRNA5 CHRNA7 CHST10 CITED4 CKB CLCN5 CLMB CLMN CLMP CLN6 CLSPN CNIH2 COCH COL14A1 COL22A1 COL4A4 COLEC12 COLQ COMMD3-BMI1 CPA4 CRACR2B CRLF1 CSGALNACT1 CSPG5 CST2 CTF1 CTH CTSV CXCL1 CXCL16 CXCL5 CXCL6 CXCL8 CYP1B1 CYRIA CYYR1 DACT1 DAPK1 DCDC2 DCLRE1B DCTPP1 DDN DEK DEMA1 DENND2A DENND2D DERL3 DGKH DHRS13 DHRS3 DIO2 DIPK2A DLX1 DMC1 DMPK DNAH8 DNAJC9 DONSON DSCC1 DSN1 DTL E2F1 E2F7 EAF2 ECSCR EDN1 EDNRB EEPD1 EFNA5 EGF EGR1 EGR2 EIF4EBP1 ELANE ELOVL2 ELOVL5 ELOVL7 EMILIN2 EMP2 ENO2 ENO3 ENTREP2 EPHX1 EPHX4 EPOP EREG ERG ERRFI1 ESM1 ESPNL ETS2 EVA1C EXO5 EXOSC8 EXPH5 EXTL1 EZH2 EZR F2RL1 F2RL2 FAAP24 FABP4 FABP5 FAM111B FAM117A FAM117B FAM161A FAM184A FAM221A FAM241A FAM53A FAM81A FANCA FANCG FANCL FAXC FAXDC2 FBLL1 FBXO5 FBXO6 FERMT1 FGFBP3 FGFR3 FKBP5 FLRT2 FLT1 FLT4 FOS FOXD2 FOXO1 FRMD3 FRMD4B FRRS1L FZD2 FZD3 FZD4 FZD5 FZD8 FZD9 GALNT18 GAP43 GBP1 GCH1 GDF1 GFPT2 GGCT GJA5 GJC1 GK GLI1 GLIS1 GMNN GNAO1 GPC6 GPR137C GPR150 GPR160 GPR161 GPR3 GPRIN1 GPT2 GRB10 GRM2 GUCY1A2 H2AC6 H3C1 H3C10 H3C3 H3C4 HAPLN3 HAS3 HCN3 HDAC5 HELLS HENMT1 HERC5 HES4 HES6 HHEX HIVEP3 HMCN1 HMOX1 HNRNPAB HOMER1 HPDL HPSE HRCT1 HRH1 HSD17B6 HSPA1L HSPB8 HTRA3 ICAM1 ICOSLG ID2 IFI27 IGFBP1 IGFBP3 IGFN1 IGSF10 IGSF3 IL11 IL12RB2 IL17D IL17RB IL17RD IL17RE IL21R IL27RA IL6 IMPA2 INHBE INSR IQCB1 IQSEC3 IRAK3 IRF2BPL IRF9 IRX3 IRX5 ISG20 ISM2 ISOC1 ITGA1 ITGA2 ITGA2B ITGA6 ITGB1BP2 ITPR3 ITPRIP ITPRIPL1 IVNS1ABP JAM2 JDP2 KALRN KCNC4 KCNG1 KCNK2 KCNQ5 KCNT2 KCTD12 KCTD14 KHK KIAA0040 KIF1A KIF20A KIF5C KISS1 KISS1R KITLG KLF10 KLF11 KLF4 KLF5 KLHL13 KLHL23 KLHL30 KLHL41 KLHL42 KMO KREMEN1 KREMEN2 KRT16 KRTAP1-5 KRTAP2-3 KRTAP4-9 L2HGDH LAIR1 LAMA1 LAMC2 LASP1NB LCP1 LDAF1 LDHD LEF1 LEP LHFPL2 LMNB1 LMNTD1 LMO4 LOXL4 LRATD2 LRFN4 LRP11 LRP8 LRRC8B LRRC8C LRRCC1 LRRN3 LTBP1 LXN LY6K LYPD5 LYPD6 LYRM9 MALL MAMDC4 MAN1C1 MANEAL MAP2K3 MAP3K8 MARCKSL1 MARK1 MASP1 MBNL3 MBOAT1 MCM10 MCM2 MCM3 MCM4 MCM7 MCUB MEDAG MELTF MEOX2 MEST MFAP5 MKX MMD MME MMRN2 MOCOS MPP4 MSH2 MSH6 MSTN MT1E MT1F MT3 MTAP MTHFD2 MTURN MXRA8 MYB MYBL1 MYBL2 MYH11 MYO19 N4BP3 NAALADL1 NALF1 NAMPT NAP1L3 NASP NAV2 NCOA7 NCR3LG1 NDRG1 NDRG4 NECAB1 NECTIN1 NEMP1 NEMP2 NETO2 NFATC1 NFATC2 NFIB NFKBIA NHSL1 NHSL3 NIBAN1 NKX3-1 NOD1 NOP56 NOS2 NPAT NPIPA1 NPIPA2 NPTX2 NR2C2AP NR4A1 NR4A2 NR5A2 NRCAM NRGN NRP2 NRXN2 NT5C3A NT5M NTN1 NTNG1 NUDT8 NUP210 NXT1 NYAP1 OAS3 OASL OGFRL1 OLFM1 OLFML1 OLFML2A OLFML2B OLFML3 OLR1 OPCML ORC1 OSBPL6 OSR1 OTULINL P4HA3 PABPC4L PALM2AKAP2 PAQR4 PARD6A PARM1 PASK PCBP3 PCK2 PCLAF PCNA PCOLCE2 PCSK9 PDE4B PDE4C PDE4D PDE7A PDK4 PDLIM3 PEG10 PER3 PEX11G PGM5 PHGDH PIEZO2 PIK3IP1 PIK3R3 PIM1 PITPNC1 PKIA PKLR PKMYT1 PLAT PLCE1 PLCH2 PLCL1 PLPP7 PLSCR4 PLXNA2 PMAIP1 PMP22 PNP POLA1 POLD3 POLD4 POLE POLE2 POPDC1 POSTN POTEI POU6F1 PPARG PPAT PPM1E PPM1H PPP1R14C PPP2R2B PRC1 PRIM1 PROCA1 PROSER2 PRPS2 PRR16 PRR19 PRRG4 PRRT1 PSAT1 PSCA PSIP1 PSMC3IP PSMG1 PSPH PTGER3 PTGS2 PTHLH PTPN3 PTPRB PTPRO PYGO1 PYROXD2 RAB15 RAB27A RAB30 RABGEF1 RACGAP1 RAD51 RAD9B RADIL RAG1 RAMP1 RAPGEF5 RAPH1 RASD1 RASD2 RASGRP3 RASL11B RBBP8 RCAN2 RDH10 RDH5 RELB RELL1 RERG RETREG1 RFC2 RFC4 RFLNA RFX2 RFXAP RGN RGS16 RGS2 RGS7BP RHEBL1 RHOU RIBC2 RIMS2 RIN2 RMI1 RMI2 RNF138 RNF144A RNF157 RNF19B ROR1 RORA RPL10L RPP25 RPS6KA5 RPS6KL1 RRM2 RUNDC3B RUNX3 RXFP1 S100A9 S1PR3 SAC3D1 SAMD1 SAMD5 SAPCD2 SATB1 SCARA3 SCLY SCUBE2 SDC4 SEL1L3 SELENOP SELPLG SEMA6A SEMA7A SERPINB7 SERPINE2 SESN2 SFI1 SGCD SH2D2A SH2D4A SH3PXD2B SH3TC2 SHISA2 SIAH1 SIDT1 SLBP SLC16A1 SLC16A6 SLC1A4 SLC1A5 SLC25A19 SLC25A29 SLC25A35 SLC2A12 SLC2A4 SLC30A1 SLC31A2 SLC38A1 SLC39A8 SLC3A2 SLC43A1 SLC43A3 SLC44A1 SLC47A1 SLC6A15 SLC6A17 SLC6A9 SLC7A11 SLC7A2 SLC7A5 SLCO4A1 SLFN11 SLFN13 SLIT2 SMAD6 SMAD9 SMOC1 SNCA SNCG SOD2 SOX4 SP4 SPAG1 SPDYA SPINT1 SPIRE2 SPRED3 SPTBN2 SPTBN5 SRP19 SRSF12 SSX2IP ST6GAL1 ST6GAL2 ST6GALNAC2 STAT5A STEAP1 STEAP1B STK26 STRA6 STRIP2 STX11 STXBP6 SULF1 SVEP1 SYBU SYNE2 SYTL3 TAF4B TBX19 TCF19 TCIM TCP11L2 TEK TENM3 TENT5B TEX15 TFAP2A TFAP4 TFPI2 TFR2 TFRC TGFB3 TGFBR3L TGIF1 TGIF2 THBD THEMIS THEMIS2 THRB TIFA TIMP3 TIPIN TLCD1 TLCD3A TLE2 TLL2 TMC6 TMEM100 TMEM150A TMEM151A TMEM200B TMEM201 TMEM221 TMEM40 TMEM42 TMEM62 TMPO TMT1B TMTC1 TMTC2 TMTC4 TNFAIP3 TNFAIP8 TNFRSF19 TNFRSF21 TNFSF15 TNFSF9 TPD52 TPPP TRABD2A TRAF1 TRIB1 TRIB3 TRIM47 TRIP6 TRPA1 TRPV2 TSLP TTC39C TUBA3C TUBA3D TUBA4A TUBB2B TUBB4A TXNIP TXNRD1 TYMS TYRO3 ULBP1 UPP1 UQCC3 USP1 USP28 USP37 USP9Y VASH1 VASH2 VCAM1 VCAN VGF VLDLR VSIG10 VTN WDHD1 WDR17 WDR76 WNT9A XYLB XYLT1 YPEL1 ZC3H12C ZCWPW1 ZDHHC14 ZFPM2 ZNF214 ZNF365 ZNF367 ZNF488 ZNF671 ZNF724 ZNG1F ZNRF2 ZNRF3 ZSCAN30

Column: 41598_2017_10675_MOESM4_ESM.xlsx-Table_S3-Unnamed_26
Caption: genes, motor disease (162 genes), and brain malignancy (1,188 genes) (Fig. 10, Supplement B: **S10A,B**)  Supplement B Part 2
Genes (364): ABCG2 ABHD3 ACTA1 ADAM22 ADAMTS10 ADAMTS4 ADCY3 ADGRL2 ADM2 ADORA2A ANK1 ANKLE1 ANKRD13B APCDD1L APLN AREG ARHGAP6 ARHGEF26 AS3MT ASNS ATF3 ATG9B ATP1B2 B4GALNT1 BATF3 BCL2 BCL2L11 BEND3 BHMT BIRC3 BLTP3A BMAL2 BRCA1 BRME1 BST2 C17orf58 C1QTNF1 C1QTNF2 C5 CACHD1 CAMK4 CASP2 CBLB CBX2 CCL11 CCL2 CCL26 CCL5 CCNE1 CCNE2 CD83 CDCA7 CDH24 CDKN2B CDT1 CERS1 CFAP20DC CGAS CH25H CHAC1 CHAC2 CHAF1B CHRNA5 CHST15 CISH CLMP CLSPN CMKLR1 CNIH2 COCH COL14A1 COL22A1 COL4A4 COL6A3 CSPG5 CST2 CTSV CXCL1 CXCL5 CXCL6 CYP1B1 CYP26B1 CYS1 CYTIP DCSTAMP DDN DERL3 DGKB DIO2 DNAH8 DONSON E2F7 EAF2 EGR1 EGR2 EGR3 EGR4 ELOVL2 ENC1 ENTREP2 ERRFI1 EZH2 FABP4 FABP5 FAM111B FAM117B FAM161A FAM184A FAM221A FAM81A FBLN7 FGFR3 FLRT2 FLT1 FOS FRMD4B FZD5 FZD8 GALNT18 GAP43 GCH1 GDF1 GFPT2 GLI1 GNAO1 GPC6 GRIN2A GUCY1B1 H2AC6 H3C10 H3C3 HAS3 HELLS HERC5 HES4 HES6 HEYL HIVEP3 HMCN1 HPDL HPSE HRCT1 HRH1 HS3ST1 HSPA1L HTRA3 ICAM1 IL17RB IL27RA IL6 IMPA2 INHBE IQSEC3 IRAK3 IRF9 ITGA2 ITPR3 ITPRIPL1 JDP2 KCNA1 KCNC4 KCNG1 KCNK2 KCNQ5 KCNT2 KCTD12 KCTD14 KHK KISS1 KLF11 KLF4 KLHL23 KLHL30 KREMEN2 KRTAP4-9 LAMA1 LEF1 LMNB1 LRP11 LRRC8B LRRC8C LXN LY6K LYPD6 LYRM9 MARCKSL1 MBNL3 MCM3 MCM4 MCM6 MEOX1 MEX3B MME MMP11 MOCOS MPP4 MRPL53 MSH2 MSH6 MT1F MYB MYO19 NALF1 NAV2 NCR3LG1 NEMP1 NFATC2 NHSL1 NIBAN1 NOS2 NPAS4 NR2C2AP NR3C2 NR4A1 NRCAM NRP2 NT5M NTN1 NTRK3 NUP210 OAS3 OLFML2A OLR1 ORC1 OSBPL6 PAQR4 PASK PCK2 PDE4B PDE7A PEG10 PER3 PHGDH PIEZO2 PIK3R3 PIM1 PITX1 PLCE1 PLXNA4 PMAIP1 PMP22 POSTN POTEI PPAT PPM1E PRIM1 PRPS2 PRRG4 PSAT1 PSCA PSIP1 PTGDR2 PTGS2 RADIL RAMP1 RAPH1 RASA4B RASD1 RASL11B RBBP8 RDH10 RELB RELL1 RERG RETREG1 RFLNA RGS16 RGS2 RIBC2 RIMS2 RMI1 RPL10L RPP25 RXFP1 S1PR3 SCARA3 SCLY SCN11A SCUBE3 SEMA6A SERPINB7 SERPINE2 SETBP1 SH2D4A SH3TC2 SLC16A6 SLC1A4 SLC25A19 SLC2A4 SLC38A1 SLC39A8 SLC43A1 SLC43A3 SLC47A1 SLC6A17 SLC6A9 SLC7A2 SLCO2A1 SLFN11 SLFN13 SLIT2 SNCG SORBS1 SOX4 SPATA13 SPINT1 SSX2IP ST6GAL2 ST8SIA1 STRA6 STRIP2 STUM SULF1 SVEP1 SYNE2 TCIM TENM4 TENT5B TEX15 TFAP4 TFPI2 TFR2 TGFB3 TGIF2 TGM2 THBD THEMIS2 THRB TIMP3 TLE2 TMEM100 TMEM201 TMTC1 TNC TNFAIP3 TNFAIP6 TNFAIP8 TRABD2A TRAF1 TREH TRPA1 TRPV4 TSLP TUBA3C TUBA3D TUBB4A TYRO3 ULBP1 USP1 USP37 VASH1 VASH2 VCAM1 VCAN VLDLR WDHD1 WDR76 WNT9A XYLB XYLT1 YPEL1 ZNF214 ZNF367 ZNRF3

Column: 41598_2017_10675_MOESM4_ESM.xlsx-Table_S3-Unnamed_34
Caption: genes, motor disease (162 genes), and brain malignancy (1,188 genes) (Fig. 10, Supplement B: **S10A,B**)  Supplement B Part 2
Genes (600): ABCB1 ABCG2 ABLIM2 ACOX2 ACTA1 ACTC1 ACVR1C ADAMTS14 ADAMTSL1 ADAMTSL4 ADAP2 ADGRA2 ADGRL2 ADIRF ADM2 ADRA1D ADRA2C AFAP1L2 AGPAT5 AIF1L AJAP1 AKR1C1 ALDH1A3 ANGPTL2 ANGPTL4 ANK3 ANKEF1 ANKLE1 ANKRD13B AOX1 AP3B2 APLN APOBEC3F APOBEC3G APOL1 APOL3 AR AREG ARFGEF3 ARG2 ARHGDIB ASNS ATF3 ATG9B ATP13A2 ATP1B2 ATP6V1G2 ATP8A1 BATF3 BEND3 BHLHE40 BHMT BIRC3 BMAL2 BMP4 BMP6 BMPER BRME1 BRSK2 C17orf58 C1QTNF1 C1QTNF2 C1QTNF6 C1R C1orf54 C2orf72 CAB39L CACHD1 CACNB4 CADM4 CALCRL CAMK1G CAPS2 CATSPER1 CBX2 CCDC102B CCL2 CCL20 CCL26 CCND2 CCNE1 CCNE2 CCRL2 CD274 CD4 CD82 CDC25A CDC42EP5 CDCA7 CDH2 CDT1 CELSR1 CFAP20DC CGAS CH25H CHAC1 CHAC2 CHAF1B CHAT CHRNA5 CISH CLEC3B CLMP CLSPN CNGA3 CNIH2 CNKSR3 CNN2 COCH COL22A1 COL25A1 COL4A4 CREB5 CSPG5 CTSV CXCL1 CXCL6 CXCL8 CYP1B1 CYP27B1 CYRIA CYS1 CYTIP DAAM2 DAW1 DCDC2 DDN DERL3 DGKB DGKI DHRS13 DHRS3 DIO2 DKK2 DLGAP1 DMPK DNASE1L1 DOLK DONSON DUOX2 E2F7 ECM2 ECSCR EFEMP1 EGR1 EGR2 EGR3 ELAPOR2 ENC1 ENO3 ENTREP2 EPHB6 EPOP EREG ERG ERMN ESAM ESM1 ESPNL ETS2 EXOSC8 EXTL1 EZH2 EZR F2R F2RL2 F3 FABP4 FABP5 FAM111B FAM131B FAM13C FAM161A FAM184A FAM221A FAM81A FANCL FAXDC2 FBXO6 FNDC1 FOS FOXA1 FRMD4B FZD2 G0S2 GAL GALNT16 GALNT18 GAP43 GATA6 GBP1 GCH1 GCNT4 GDF6 GFPT2 GGT5 GJA5 GJC1 GLI1 GLT8D2 GNG7 GPR162 GPR68 GPRC5B GPSM3 GPT2 GXYLT2 H3C1 H3C10 H3C3 H3C4 HAS3 HDAC5 HELLS HEPH HERC5 HES4 HES6 HEYL HHIP HMCN1 HOPX HPDL HPSE HRCT1 HRH1 HS3ST1 HSPA1L HSPB6 ICAM1 ID2 IFI44L IFITM2 IFITM3 IFNAR2 IGFBP5 IGFN1 IL27RA IL34 IL6 IL6R IMPA2 INHBE IQSEC2 IQSEC3 IRF9 ITGA10 ITGA2 ITGA7 ITGB1BP2 ITIH3 ITPR3 IVNS1ABP JAK3 JAM2 JDP2 KALRN KCNC4 KCNQ5 KCTD12 KHK KIF1A KLF11 KLF4 KLF5 KLHL30 KREMEN2 KRT14 KRT16 KRT18 KRT9 KRTAP1-5 KRTAP4-9 LACC1 LASP1NB LDB3 LDHD LEP LHFPL2 LIN7B LOX LRP4 LRP8 LRRC17 LRRC8B LRRC8C LRRN3 LRRN4 LY6G5B LY6K LYPD6 LYPD6B LYRM9 MAF MANEAL MAOA MAP2 MAP3K8 MARCKSL1 MCM3 MEDAG MEST MFAP5 MGAT3 MISP MMP19 MMP2 MOCOS MRPL53 MS4A4A MSH6 MSTN MT1E MT1F MT3 MTAP MXRA5 MXRA8 MYB MYH2 MYLIP MYLK MYO18A MYO19 MYOM1 MYRF N4BP3 NALF1 NAV2 NCR3LG1 NDP NDRG4 NEB NFIB NFKBIA NIBAN1 NOP56 NOS2 NPIPA1 NPIPB4 NQO1 NR2C2AP NR3C2 NR4A1 NR4A2 NRCAM NRG2 NRP2 NRXN2 NTN1 NTRK3 NYAP1 OAS2 OLFML1 OLFML2A OLFML2B OLFML3 OLR1 OPCML OR2W3 ORC1 OSBPL6 P2RX5 PADI2 PAMR1 PAQR4 PASK PBX1 PCK2 PCOLCE PCSK9 PDXP PEAR1 PEG10 PGF PHGDH PIK3IP1 PIM1 PITX1 PKLR PKP1 PLAAT4 PLAC9 PLAT PLCH2 PLEKHB1 PMAIP1 PMP22 POLD4 POLE2 POSTN POTEI PPARG PPAT PPM1E PPP2R2B PRELP PREX1 PRG4 PROSER2 PRPS2 PRRG4 PSAT1 PSCA PTCH1 PTGIR PTGS2 PTHLH PTPRB PURG PYGM RAB30 RAB37 RAC2 RAD9B RAG1 RAMP1 RAPGEF5 RAPH1 RASA4 RASD1 RASGRP1 RASGRP2 RASGRP3 RBBP8 RCAN2 RDH10 RDH5 RELB RERG RETREG1 RFLNA RGN RGS14 RGS16 RGS2 RGS5 RIPOR2 ROR1 RORA RPL10L RPP25 RPSA2 RRAGD RTL9 RUNX1 RXFP1 S100A4 S1PR3 SAMD1 SATB1 SCG2 SCLY SCUBE3 SDC4 SEC16B SELENBP1 SELENOP SEMA6D SEMA7A SERPINA9 SERPINB2 SERPINB7 SERPINE2 SERTAD4 SFR1 SH2D4A SH3RF2 SHANK1 SHISA2 SHROOM2 SIGLEC15 SLC16A6 SLC1A4 SLC20A1 SLC25A19 SLC2A12 SLC30A1 SLC37A1 SLC38A1 SLC38A11 SLC3A2 SLC40A1 SLC6A9 SLC7A11 SLC7A2 SLC7A5 SLCO2A1 SLCO4A1 SLFN11 SLFN13 SMAD9 SNCG SORBS1 SOX13 SPINT1 SPNS2 SPTBN2 SRSF12 ST6GALNAC2 ST6GALNAC5 STAT5A STING1 STON1-GTF2A1L STRA6 STRIP2 SULF1 SULT1A1 SUSD2 SVEP1 SYNE2 SYNPO SYTL5 TAF4B TBX19 TBXA2R TCEA3 TENM2 TENT5B TEX15 TFAP2A TFAP4 TFR2 TFRC THBD THEMIS TIFA TIMP3 TIPIN TLCD3A TLE2 TLL2 TM4SF1 TM4SF4 TMC4 TMC6 TMEM100 TMEM119 TMEM130 TMEM132B TMEM201 TMEM217 TMEM42 TMEM52B TMT1A TMT1B TNC TNFAIP3 TNFAIP6 TNFAIP8 TNFRSF11B TNFRSF1B TNFRSF21 TNFSF9 TNS2 TP73 TPD52 TRAF1 TRIB1 TRIB3 TRMT9B TRPA1 TRPV2 TSLP TSPAN1 TUBA3C TUBA3D TUBA4A TUBA8 TUBB1 TUBB4A TXNIP UACA ULBP1 UNC5C USH1C USP1 USP37 VASH2 VCAM1 VCAN VGF VLDLR WBP1 WDR76 WFDC1 WNT9A ZFHX2 ZNF182 ZNF296 ZNF365 ZNF367 ZNF385A ZNF468 ZNF587 ZNF664 ZNF703 ZNF732 ZNF90 ZNRF3

Column: 41598_2017_10675_MOESM4_ESM.xlsx-Table_S5-Unnamed_2
Caption: genes, motor disease (162 genes), and brain malignancy (1,188 genes) (Fig. 10, Supplement B: **S10A,B**)  Supplement B Part 2
Genes (44): ABCA4 ABTB3 ALOX12 CD177 CLU COL2A1 DEFB109B DEFB129 DRC11L EPCAM ERAP1 FBXW10B FOXQ1 GLYATL2 HBG1 HBG2 HLA-A HLA-B HLA-C HSD3B1 IGBP1 IRAK4 MEIG1 MMP1 NFKB1 NLRP1 NOD2 OR2T27 OR4L1 OR5H14 OR7D4 OTC OXT P2RX7 PGLYRP2 PODNL1 SLC9B1 TGFB1 TIRAP TLR9 TREX1 TRIM51 UGT2B7 ZNF814

Column: 41598_2017_10675_MOESM4_ESM.xlsx-Table_S5-Unnamed_4
Caption: genes, motor disease (162 genes), and brain malignancy (1,188 genes) (Fig. 10, Supplement B: **S10A,B**)  Supplement B Part 2
Genes (120): ABCA4 ABTB3 ADGRF5 ALOX12 CD177 CLU COL2A1 CYP4A11 DEFB109B DEFB129 DNAH14 DRC11L EPCAM ERAP1 FBXW10B FOXQ1 GLYATL2 HBG1 HBG2 HLA-A HLA-B HLA-C HSD3B1 IGBP1 IGSF9B IRAK4 KLRK1 LRP1 LUM MAGEB3 MAGED2 MBD3L2 MEIG1 MMD MMP1 MORC4 MTF1 MTLN MYEOV NANOGP8 NFKB1 NIPAL1 NLRP1 NOD2 NPC2 NRM OPN1LW OR10G7 OR2L8 OR2T27 OR4D5 OR4L1 OR4M2 OR5H14 OR5J2 OR7D4 OTC OXT P2RX7 PAN2 PATL1 PCDH18 PDE4DIP PENK PGLYRP2 PKD1 PLA2G10 PLCB2 PLPP6 PNMA6A PODNL1 POTEE PRL PSME2 PSPH PTGS2 PURG RECK RILPL1 RIT1 RND3 ROCK1 RRAS SDAD1 SIAE SIT1 SLC44A1 SLC44A2 SLC9B1 SLCO1A2 SPC24 SPCS2 SRF SRGAP2C STRADB TAS2R39 TBC1D8B TEX28 TGFB1 TIRAP TLR9 TMT1A TPRX1 TREX1 TRIB1 TRIM36 TRIM51 TRIM64 TTLL6 UGT2B7 ULBP1 VANGL1 VIPR2 VWC2L WBP1 ZFP14 ZIC1 ZNF217 ZNF449 ZNF814

Column: 41598_2017_10675_MOESM4_ESM.xlsx-Table_S5-Unnamed_5
Caption: genes, motor disease (162 genes), and brain malignancy (1,188 genes) (Fig. 10, Supplement B: **S10A,B**)  Supplement B Part 2
Genes (121): ABCA4 AKR1B10 ALOX12 ANP32A ARLN ATP5MG C20orf203 CCDC196 CCDC62 CCL26 CCNE2 CD177 CEP15 CFAP418 CIAO2A CLU COL2A1 COX6C COX7A2 CRIPT CYTIP DBF4 DCUN1D5 EIF4B ENSA EPCAM ERAP1 ERI2 ERRFI1 FABP4 FAM47E FBXO9 FBXW10B FOXQ1 GLYATL2 GTF3C6 H2AZ2 HEBP1 HEY2 HINT3 HLA-A HLA-B HLA-C HMGN5 IRAK4 JPT1 KITLG KLF11 LAMTOR5 LRRC8B LYZL2 LZIC MIMS1 MRPL47 NDUFA1 NDUFAF1 NDUFAF4 NDUFB4 NDUFB6 NDUFS5 NEDD8 NFIL3 NFKB1 NLRP1 NLRP10 NOD2 NUDCD2 OR4N4 OR5H14 OXT P2RX7 PABIR1 PAICS PGLYRP2 PIGW PMAIP1 PSG1 PSMB6 PXMP2 RBM8A RDH10 RNF185 RPL22 RPL22L1 RPLP2 RPS12 RPS13 RPS25 RPS28 S100A10 SEC11C SKA2 SLC25A15 SRRD SUMO2 TAX1BP3 TCEAL6 TCEAL8 TGFB1 TIMM8A TIMM9 TIRAP TLR9 TMEM229B TREX1 TSLP TSPYL1 UBE2Q2 UBXN2B UGT2B7 ULBP1 UQCRH UTS2B VRK2 XIAP ZBED8 ZNF257 ZNF267 ZNF283 ZNF32 ZNF705A

Column: 41598_2017_10675_MOESM4_ESM.xlsx-Table_S5-Unnamed_7
Caption: genes, motor disease (162 genes), and brain malignancy (1,188 genes) (Fig. 10, Supplement B: **S10A,B**)  Supplement B Part 2
Genes (132): ABCA4 AKR1B10 ALOX12 ANP32A ARLN ATP5MG C20orf203 CCDC196 CCDC62 CCL26 CCL4 CCNE2 CD177 CEP15 CFAP418 CIAO2A CLU COL2A1 COX6C COX7A2 CRIPT CYTIP DBF4 DCUN1D5 DPY19L2 EIF4B ENSA EPCAM ERAP1 ERI2 ERRFI1 FABP4 FAM47E FBXO9 FBXW10B FOXQ1 GLYATL2 GTF3C6 H2AZ2 HEBP1 HEY2 HINT3 HLA-A HLA-B HLA-C HMGN5 IGSF9B IRAK4 JPT1 KITLG KLF11 LAMTOR5 LRRC8B LYZL2 LZIC MIMS1 MRPL47 NDUFA1 NDUFAF1 NDUFAF4 NDUFB4 NDUFB6 NDUFS5 NEDD8 NEK10 NFIL3 NFKB1 NLRP1 NLRP10 NOD2 NPIPB15 NPIPB3 NUDCD2 OR13H1 OR2L8 OR4N4 OR5H14 OXT P2RX7 PABIR1 PAICS PDE8A PGLYRP2 PIGW PMAIP1 PSG1 PSMB6 PXMP2 RBM8A RDH10 RNF185 RPL22 RPL22L1 RPLP2 RPS12 RPS13 RPS25 RPS28 S100A10 SEC11C SKA2 SLC25A15 SRRD SUMO2 TAS2R20 TAX1BP3 TCEAL6 TCEAL8 TGFB1 TIMM8A TIMM9 TIRAP TLR9 TMEM229B TREX1 TSLP TSPYL1 UBE2Q2 UBXN2B UGT2B7 ULBP1 UQCRH UTS2B VRK2 WNK1 XIAP ZBED8 ZNF257 ZNF267 ZNF283 ZNF32 ZNF705A

Column: 41598_2017_10675_MOESM4_ESM.xlsx-Table_S5-Unnamed_9
Caption: genes, motor disease (162 genes), and brain malignancy (1,188 genes) (Fig. 10, Supplement B: **S10A,B**)  Supplement B Part 2
Genes (48): AADACL3 ABCA4 ADAM21 ADGRF5 ALOX12 C1QL2 CLEC12B CLU COL2A1 CRCT1 CT55 ERAP1 FOS FOXQ1 FRG2C FXR1 GALNT8 GJB5 GPR15LG HLA-A HLA-B HLA-C IGLON5 IGSF9B IRAK4 NFKB1 NLRP1 NOD2 OPN1LW OR10H5 OR13H1 OR5M8 OXT P2RX7 P2RY8 PGLYRP2 PLG PRR32 ROCK1 SDAD1 SEC14L4 TGFB1 TIRAP TLR9 TREX1 VWC2L WNK1 ZNF831

Column: 41598_2017_10675_MOESM4_ESM.xlsx-Table_S5-Unnamed_10
Caption: genes, motor disease (162 genes), and brain malignancy (1,188 genes) (Fig. 10, Supplement B: **S10A,B**)  Supplement B Part 2
Genes (67): AADACL3 ABCA4 ADAM21 ADGRF5 AKR1B10 ALOX12 C1QL2 C20orf203 CCDC196 CD209 CFAP418 CLEC12B CLU COL2A1 COX20 CRCT1 CT55 DLGAP5 ERAP1 FBXO9 FOS FOXK2 FOXQ1 FRG2C FXR1 GALNT8 GJB5 GPR15LG HBG1 HBG2 HLA-A HLA-B HLA-C IGBP1 IGLON5 IGSF9B IRAK4 LYZL1 NFKB1 NLRP1 NOD2 NUDCD2 OPN1LW OR10H5 OR13H1 OR51C1 OR5M8 OXT P2RX7 P2RY8 PGLYRP2 PLG PRR32 PTTG2 ROCK1 RPL32 SDAD1 SEC14L4 TGFB1 TIRAP TLR9 TREX1 UGT2B7 VWC2L WNK1 ZNF831 ZSCAN5B

Column: 41598_2017_10675_MOESM4_ESM.xlsx-Table_S5-Unnamed_11
Caption: genes, motor disease (162 genes), and brain malignancy (1,188 genes) (Fig. 10, Supplement B: **S10A,B**)  Supplement B Part 2
Genes (196): AADACL3 ABCA4 ABTB3 ADAM21 ADGRF5 AKR1B10 ALOX12 ANP32A ARLN ATP5MG ATXN2L C1QL2 C20orf203 CCDC196 CCDC62 CCL26 CCL4 CCNE2 CD177 CD209 CEP15 CFAP418 CIAO2A CLEC12B CLU COL2A1 COX20 COX6C COX7A2 CRCT1 CRIPT CT55 CYP4A11 CYTIP DBF4 DCUN1D5 DEFB109B DEFB129 DLGAP5 DNAH14 DPY19L2 DRC11L EIF4B ENSA EPCAM ERAP1 ERI2 ERRFI1 FABP4 FAM47E FBXO9 FBXW10B FOS FOXK2 FOXQ1 FRG2C FXR1 GALNT8 GJB5 GLYATL2 GPR15LG GTF3C6 H2AZ2 HBG1 HBG2 HEBP1 HEY2 HINT3 HLA-A HLA-B HLA-C HMGN5 HSD3B1 IGBP1 IGLON5 IGSF9B IRAK4 JPT1 KITLG KLF11 KLRK1 LAMTOR5 LRRC8B LYZL1 LYZL2 LZIC MEIG1 MIMS1 MMP1 MRPL47 NANOGP8 NDUFA1 NDUFAF1 NDUFAF4 NDUFB4 NDUFB6 NDUFS5 NEDD8 NEK10 NFIL3 NFKB1 NLRP1 NLRP10 NOD2 NPC2 NPIPB15 NPIPB3 NUDCD2 OPN1LW OR10H5 OR13H1 OR2L8 OR2T27 OR4L1 OR4M2 OR4N4 OR51C1 OR5H14 OR5J2 OR5M8 OR7D4 OTC OXT P2RX7 P2RY8 PABIR1 PAICS PDE8A PGLYRP2 PIGW PLA2G10 PLG PMAIP1 PNMA6A PODNL1 PRR32 PSG1 PSMB6 PSPH PTTG2 PXMP2 RBM8A RDH10 RNF185 ROCK1 RPL22 RPL22L1 RPL32 RPLP2 RPS12 RPS13 RPS25 RPS28 S100A10 SDAD1 SEC11C SEC14L4 SIAE SIT1 SKA2 SLC25A15 SLC9B1 SRRD SUMO2 TAS2R20 TAX1BP3 TCEAL6 TCEAL8 TGFB1 TIMM8A TIMM9 TIRAP TLR9 TMEM229B TREX1 TRIM51 TSLP TSPYL1 UBE2Q2 UBXN2B UGT2B7 ULBP1 UQCRH UTS2B VRK2 VWC2L WNK1 XIAP ZBED8 ZNF257 ZNF283 ZNF32 ZNF705A ZNF814 ZNF831 ZSCAN5B

Column: 41598_2017_10675_MOESM4_ESM.xlsx-Table_S5-Unnamed_13
Caption: genes, motor disease (162 genes), and brain malignancy (1,188 genes) (Fig. 10, Supplement B: **S10A,B**)  Supplement B Part 2
Genes (144): ABCA4 ACTA1 ACTC1 ACVR1C ADGRL3 AGT ALOX12 ANKRD36 APCDD1L ATG9B B3GNT4 BRME1 C2orf72 CACNB4 CAMK1D CCL26 CCL28 CCNE2 CFAP44 CHAC1 CISH CLMN CLU COL14A1 COL22A1 COL2A1 COL4A4 CX3CL1 CYP1B1 DERL3 DIO2 DKK2 E2F7 EPHA5 ERAP1 ERG FBLN7 FOXQ1 FRRS1L GALNT18 GBP4 GLI1 GPC6 HLA-A HLA-B HLA-C HMCN1 HRH1 HS3ST1 IFI27 IGFBP5 IL6 INHBE IRAK4 ISM2 ITGA2 ITPR3 JAM2 KCNA1 KCNK15 KCNQ5 KCNT2 KCTD12 KCTD16 KLF11 KLF4 KRT16 LRAT LRRC8B LYPD5 MARCKSL1 MEDAG MEX3B MMRN2 MSR1 MT3 MX1 N4BP2L1 NALF1 NFKB1 NIBAN1 NLRP1 NOD2 NR1D1 NRP2 NTN1 NTRK3 OLFML2A OPCML OSBPL6 OXT P2RX5 P2RX7 PADI2 PAQR4 PCDHB9 PCK2 PDE4C PGLYRP2 PIPOX POSTN PRRG4 PSAT1 RAB27B RAMP1 RBAK RERG RFLNA RORA SCN11A SCUBE3 SERPINE2 SERPING1 SIK1 SLC1A4 SLC38A1 SLC38A11 SMAD9 SORBS1 ST8SIA1 STK38L SULF1 SYNE2 TBX19 TENM4 TFR2 TGFB1 THBD TIRAP TLE2 TLR9 TMEM140 TNC TPD52 TREX1 TSPAN2 TUBA3C TUBA3D TUBB4A VCAM1 VCAN VLDLR YPEL1 ZNF367

Column: 41598_2017_10675_MOESM4_ESM.xlsx-Table_S5-Unnamed_14
Caption: genes, motor disease (162 genes), and brain malignancy (1,188 genes) (Fig. 10, Supplement B: **S10A,B**)  Supplement B Part 2
Genes (97): ABCA4 ACSS1 ADAP2 ADORA2A ADRA1D AIF1L ALOX12 APOBEC3B ARNT2 BIRC5 BMP4 BORCS8 CAMK1G CDC20 CDKN3 CLDN11 CLU COL2A1 CPA4 CRISPLD2 DLGAP5 ECSCR EID1 ENTREP2 ERAP1 EVA1B F2RL2 FABP4 FOXM1 FOXQ1 G0S2 GGT5 GLYCTK GPX1 HLA-A HLA-B HLA-C IFITM2 IGFN1 IL7R IQSEC3 IRAK4 KCNJ2 KIF20A KIF2C KISS1 KRT15 KRTAP4-9 LY6K MMP1 MPP4 MRPL53 MS4A4A NDRG4 NFKB1 NHEJ1 NLRP1 NOD2 NQO1 NRGN OIP5 OLFML3 OXT P2RX7 PCOLCE PCSK9 PDF PEX39 PGLYRP2 PGM5 PIMREG PLK1 PPP2R2B PROCR PSCA PTTG1 RAB4B RAC2 RBM14-RBM4 RIPOR3 RPL41 SAPCD2 SDF2L1 SERPINB7 SNCG STMN3 SULT1A4 TGFB1 THEMIS TIRAP TK1 TLL2 TLR9 TMEM88 TNFRSF6B TREX1 TROAP

Column: 41598_2017_10675_MOESM4_ESM.xlsx-Table_S5-Unnamed_15
Caption: genes, motor disease (162 genes), and brain malignancy (1,188 genes) (Fig. 10, Supplement B: **S10A,B**)  Supplement B Part 2
Genes (221): ABCA4 ACSS1 ACTA1 ACTC1 ACVR1C ADAP2 ADGRL3 ADORA2A ADRA1D AGT AIF1L ALOX12 ANKRD36 APCDD1L APOBEC3B ARNT2 ATG9B B3GNT4 BIRC5 BMP4 BORCS8 BRME1 C2orf72 CACNB4 CAMK1D CAMK1G CCL26 CCL28 CCNE2 CDC20 CDKN3 CFAP44 CHAC1 CISH CLDN11 CLMN CLU COL14A1 COL22A1 COL2A1 COL4A4 CPA4 CRISPLD2 CX3CL1 CYP1B1 DERL3 DIO2 DKK2 DLGAP5 E2F7 ECSCR EID1 ENTREP2 EPHA5 ERAP1 ERG EVA1B F2RL2 FABP4 FBLN7 FOXM1 FOXQ1 FRRS1L G0S2 GALNT18 GBP4 GGT5 GLI1 GLYCTK GPC6 GPX1 HLA-A HLA-B HLA-C HMCN1 HRH1 HS3ST1 IFI27 IFITM2 IGFBP5 IGFN1 IL6 IL7R INHBE IQSEC3 IRAK4 ISM2 ITGA2 ITPR3 JAM2 KCNA1 KCNJ2 KCNK15 KCNQ5 KCNT2 KCTD12 KCTD16 KIF20A KIF2C KISS1 KLF11 KLF4 KRT15 KRT16 KRTAP4-9 LRAT LRRC8B LY6K LYPD5 MARCKSL1 MEDAG MEX3B MMP1 MMRN2 MPP4 MRPL53 MS4A4A MSR1 MT3 MX1 N4BP2L1 NALF1 NDRG4 NFKB1 NHEJ1 NIBAN1 NLRP1 NOD2 NQO1 NR1D1 NRGN NRP2 NTN1 NTRK3 OIP5 OLFML2A OLFML3 OPCML OSBPL6 OXT P2RX5 P2RX7 PADI2 PAQR4 PCDHB9 PCK2 PCOLCE PCSK9 PDE4C PDF PEX39 PGLYRP2 PGM5 PIMREG PIPOX PLK1 POSTN PPP2R2B PROCR PRRG4 PSAT1 PSCA PTTG1 RAB27B RAB4B RAC2 RAMP1 RBAK RBM14-RBM4 RERG RFLNA RIPOR3 RORA RPL41 SAPCD2 SCN11A SCUBE3 SDF2L1 SERPINB7 SERPINE2 SERPING1 SIK1 SLC1A4 SLC38A1 SLC38A11 SMAD9 SNCG SORBS1 ST8SIA1 STK38L STMN3 SULF1 SULT1A4 SYNE2 TBX19 TENM4 TFR2 TGFB1 THBD THEMIS TIRAP TK1 TLE2 TLL2 TLR9 TMEM140 TMEM88 TNC TNFRSF6B TPD52 TREX1 TROAP TSPAN2 TUBA3C TUBA3D TUBB4A VCAM1 VCAN VLDLR YPEL1 ZNF367
